Gene lists read by software from the paper's tables and supplementary files (Rummagene). Names were converted to human gene symbols, whatever the organism studied; row order is not kept.

Genes (12): GAPDH, NDRG1, TLR1, TLR10, TLR2, TLR3, TLR4, TLR5, TLR6, TLR7, TLR8, TLR9
Column: v1.xml-Table_1-Target

Genes (13): GAPDH, LY96, NDRG1, TLR1, TLR10, TLR2, TLR3, TLR4, TLR5, TLR6, TLR7, TLR8, TLR9
Column: v1.xml-Table_2-Unnamed_0

Paper: PMC5119647
